Paper: PMC12751866
Source: Rummagene, which extracts columns of genes from supplementary tables. Genes are given as human symbols even where the study used another organism, and not in the table's order.

Column: 12711_2025_1024_MOESM3_ESM.pdf-0-Gene
Genes (41): MBNL1, SSH2, JMJD1C, ZFP36L2, PLEKHA1, PCMTD1, KLF9, PTPN21, RSPRY1, ZNF664, KLF6, NUP58, DST, DAAM1, TNRC6B, SPEN, RNF111, PIK3R1, TENT4B, UBL3, GHR, LIMD1, NEDD4, RPRD2, BAZ2B, ADAM19, MTDH, QKI, BICRAL, MAPK6, KDM2A, SOS2, ANO6, RPS6KA3, PDP1, RAVER2, PPFIBP2, KMT2E, RBM24, BCL9L, FILIP1

Column: 12711_2025_1024_MOESM3_ESM.pdf-1-PHTF2
Genes (24): DDX6, ASB15, HIPK3, XRN1, MXD1, NRIP1, CELF2, TEAD1, TNKS2, ZYG11B, ARRDC3, PRKAB2, SLC60A2, AGL, RNF144B, AFF1, FNIP1, PPARGC1A, MAP3K20, MED13, ATXN7, SOX6, PTPRD, CDK19
